Paper: PMC6363229 (part 4 of 9)
Source: Rummagene, which extracts columns of genes from supplementary tables. Genes are given as human symbols even where the study used another organism, and not in the table's order.

Column: pone.0211773.s007.xlsx-S7b_Pathways_Jersey_cattle-Unnamed_39
Genes (5): JAK2, PIK3CA, RELB, ROCK1, STAT3

Column: pone.0211773.s007.xlsx-S7b_Pathways_Jersey_cattle-Unnamed_40
Genes (5): ATF6, BAD, EP300, GNAQ, PIK3R5

Column: pone.0211773.s007.xlsx-S7b_Pathways_Jersey_cattle-Unnamed_41
Genes (5): CCL2, DLC1, DUSP1, PRKCB, SERPINE1

Column: pone.0211773.s006.xlsx-Table_S6a-Unnamed_8
Caption: D90 vs D250 and D15 vs D250, respectively in Kashmiri cattle (Table 6 and **S6 Table**)  Enriched gene ontology (GO) terms by differentially expressed genes in (a) Kashmiri cattle and (b) Jersey cattle using GO consortium database (PANTHER).(XLSX)  Click here for additional data file
Genes (47): ADAM28, AMOTL2, APOE, ATP11C, BICDL2, CCL4, CCN1, CDC42EP1, CDH4, CMTM8, CPM, ERF, EYA2, GATM, H1-10, HAGHL, KHDRBS3, LAG3, LBP, LIPH, LPO, LTBP2, MAP1LC3A, MAPK13, MET, MGST2, MICALL2, MMP14, MYO10, MYOF, PER1, PKP2, PPP1R9A, PRDX4, PTK7, RABIF, RAC3, RALGPS2, RBP4, RGS20, SEC16B, SGK1, SIT1, SLC1A1, SP3, TIE1, TPBG

Column: pone.0211773.s006.xlsx-Table_S6a-Unnamed_9
Genes (43): ADAM28, AMOTL2, ATP11C, ATP2B4, BICDL2, CCL2, CCL22, CCL4, CDC42EP1, CDH4, CPM, CTNNA1, EYA2, GJA1, GPX2, ID2, LBP, LMO1, LPO, MAPK13, MET, MSH2, MYO5B, P3H3, PBX1, PFKFB2, PKIB, PKP2, RAB15, RAB7B, RAB8B, RABIF, SEC16B, SEMA3F, SERPING1, SLC24A3, SLC30A2, SP3, SPIC, TACSTD2, TIE1, TNS4, TUBA4A

Column: pone.0211773.s006.xlsx-Table_S6a-Unnamed_10
Genes (52): ACCS, ADARB1, APOE, ATP11C, CAV1, CCL22, CCL4, CCN1, CCND3, CDC25A, CDC42EP1, CTTN, DTX4, EDNRB, EYA2, FYN, GAB1, GPX2, ITGB5, JMJD6, LIPH, LMO1, LTBP2, MAP1LC3A, MAPK13, MET, MICALL2, MMP15, MPZL2, MYO10, NIPAL2, NRBP2, NUP210, NUSAP1, PBX1, PKIB, RAB15, RAB7B, RAB8B, RABIF, RASSF6, SCARB2, SEC16B, SERPING1, SFXN3, SP3, TMED3, TNS4, TPBG, TUBA4A, TUBB2B, UNC13B

Column: pone.0211773.s006.xlsx-Table_S6a-Unnamed_11
Genes (49): ABCG2, AMOTL2, ATP11C, CACNA1H, CCL2, CCL4, CD2, CDC25A, CDC42EP1, CDH4, CITED4, CMTM8, CPE, CPM, DMKN, DTX4, ERP29, EYA2, GNAQ, GPRC5B, LMTK2, MAGI1, MAP1LC3A, MAPK13, MET, MICALL2, MPZL3, MYO10, MYO5B, NRBP2, NSMCE3, PEAR1, PKIB, RAB13, RAB7B, RABIF, RAC3, RASSF6, SCARB2, SEC16B, SGK1, SLC24A3, STX7, TIE1, TPBG, TRPV6, TUBB2B, TXNRD3, UNC13B

Column: pone.0211773.s006.xlsx-Table_S6a-Unnamed_12
Genes (49): ABCD1, ADAM28, AMOTL2, ATP11C, BCAP31, CALB1, CCL4, CCN1, CCND3, CDC42EP1, CDH4, CITED4, CMTM8, CPM, CTSK, CTTN, EDNRB, EIF4EBP1, ERBB2, ERP29, EYA2, GNAQ, GPRC5A, H1-10, LMTK2, MAP1LC3A, MAPK13, MAPK8IP1, MET, MYO5B, NIPAL2, NTN4, NUSAP1, PPARG, RAB13, RAB7B, RAMP2, RASSF6, RGS20, SAG, SCARB2, SCIN, SDC2, SEC16B, TAOK1, TIE1, TINAGL1, TRPV6, VWF

Column: pone.0211773.s006.xlsx-Table_S6a-Unnamed_13
Genes (48): ABCG2, ADAM28, AMOTL2, ATP11C, CALB1, CCL2, CCL4, CITED4, CNN3, CPM, CTNNA1, CTSB, DMKN, DYNLT3, EIF4EBP1, ERBB2, EYA2, GJA1, HAPLN3, KCNK1, LAMC2, LMTK2, MAGED2, MAGI1, MAPK12, MAPK13, MET, MICALL2, MPZL3, MRPL40, MYO5B, NUSAP1, P3H3, PDLIM5, PEAR1, PKIB, PPARG, PTK7, RAB26, RAB7B, RGS20, RHOU, TAOK1, TIE1, TNFSF15, TNFSF9, TOP2A, VWF

Column: pone.0211773.s006.xlsx-Table_S6a-Unnamed_14
Genes (53): ADAM28, ADAP2, AMOTL2, ARHGEF7, ATP10A, ATP11C, CALB1, CCL22, CCL4, CCN1, CD2, CDH4, CENPE, CLEC6A, CPM, CPQ, CTNND1, CTSK, CX3CR1, DYNLT3, EPB41L4B, FYN, GALM, GIPC1, GJA1, GNA12, H1-10, IRS1, MAGI1, MAL2, MAP1LC3A, MET, MICALL2, MMP14, MMP15, NRBP2, PEAR1, PIM3, PKP2, QSOX1, RAB26, RGS20, RND3, SCIMP, SCNN1G, SDC2, SEC16B, SSR2, TIE1, TMED3, TNFSF15, TNFSF9, TUBA4A

Column: pone.0211773.s006.xlsx-Table_S6a-Unnamed_15
Genes (46): ADAMDEC1, AMOTL2, ATP11C, CALB1, CCL4, CD2, CES2, CITED4, CSF1R, CTNNA1, CTSB, CX3CR1, EIF4EBP1, GMFG, HAGHL, ITGAM, ITGB5, JUP, KANK1, LMTK2, MET, MMP19, MRPL41, MYO5B, NCKAP1, NDRG4, NR2F6, NRBP2, P2RY8, PROM2, RAB7B, RAB8B, REPIN1, RHBG, RHOU, SDF4, SEC16B, SEC31A, SLC1A1, SLC38A3, SLC6A12, SMARCD1, STX7, TAOK1, TIE1, UGCG

Column: pone.0211773.s006.xlsx-Table_S6a-Unnamed_16
Genes (43): AMOTL2, APOE, ATP11C, CCL4, CITED4, ESRP1, GJA1, H1-10, ITGB5, ITGB7, LBP, LMTK2, MAGI1, MAPK13, ME1, MET, MICALL2, MYO5B, NDRG4, NRBP2, PDLIM5, PKP1, PKP2, PPARG, PRDX4, PTPRF, RAB13, RAC3, RASL11A, REPIN1, RHBG, RND3, SAG, SEC31A, SLC45A3, SPIC, TACSTD2, TIE1, TMED3, TUBB2B, VPS36, VWF, ZDHHC2

Column: pone.0211773.s006.xlsx-Table_S6a-Unnamed_17
Genes (49): ATP2B4, CALY, CCL2, CCL22, CCL4, CCN1, CCN5, CD48, CES2, CKS2, CSF1R, CTNNA1, CTNND1, CTTN, DDR1, DYNLT3, EFHD1, EIF4EBP1, ERBB2, FYN, GIPC1, H1-10, IRF6, LAMC2, LMO1, LMTK2, MAL2, ME1, MERTK, MET, MICALL2, NDRG4, NUP210, PIM3, PPP1R37, RAB7B, RAB8B, RDX, SHROOM3, SLC37A1, SSR2, STX7, TEKT2, TIE1, TMED3, TNFAIP3, TRAF2, VWF, ZDHHC2

Column: pone.0211773.s006.xlsx-Table_S6a-Unnamed_18
Genes (47): ABCD1, ADARB1, AIF1L, APOE, ARFGAP3, ATP11C, CAPZA1, CCL5, CCN1, CDH1, CLEC6A, CTSK, DDR1, FYN, GALM, GCK, GMFG, GPRC5C, GPX2, HCRTR1, HHATL, IRS1, KANK1, KLHDC1, LAG3, LMTK2, LPO, MET, MYO10, NRBP2, NTN4, NUSAP1, PEAR1, RAB7B, RGS20, SEC31A, SEMA3F, SLC1A1, SLC38A3, TBC1D10C, TBL1XR1, TIE1, TMED3, TUBA4A, UGCG, VOPP1, VPS36

Column: pone.0211773.s006.xlsx-Table_S6a-Unnamed_19
Genes (54): ALOX15, AMOT, AMOTL2, ANLN, APOE, ATP11C, CACNA1H, CDC42BPA, CLEC6A, CSF1R, CTNND1, CTTN, CX3CR1, DMKN, DMPK, EFHD1, EIF4EBP1, GAB1, GJA1, GNPTAB, GSS, HARS1, HCRTR1, HES6, IGFBP4, ITGB7, JUNB, JUP, LBP, LMTK2, LPL, MAL2, MERTK, MET, MMP14, MYO10, NTN4, P2RY8, PARVA, RAB7B, RAC2, RDX, RPL13, S100A12, SCIN, SPIC, STX7, TAOK1, TIMM22, TINAGL1, TNS4, TSNARE1, TUBA4A, ZDHHC2

Column: pone.0211773.s006.xlsx-Table_S6a-Unnamed_20
Genes (54): AMOTL2, APOE, ATP10A, ATP11C, ATP2B4, CAV1, CCL22, EFS, EPB41L4B, EPHB3, F3, FCER2, FN1, GCFC2, GCK, GMFG, GPX2, H1-0, IRF6, KANK1, KIF1B, LCK, LIPH, LMTK2, LTB, MAPK12, MERTK, MET, MPZL2, MRPL40, MYO5B, NAPG, NR3C2, P3H3, PAQR8, PKP1, PPARG, PRKAA2, RAB7B, RABAC1, RASL11A, RGS20, SCNN1G, SLC24A3, SLC27A6, SLC34A2, SPIC, TACSTD2, TAOK1, TFPI2, TIE1, TPBG, TTLL1, VWF

Column: pone.0211773.s006.xlsx-Table_S6a-Unnamed_21
Genes (48): AMOT, APOE, ARHGEF28, ATP10A, ATP2B4, ATP9A, CALB1, CCL22, CLEC4A, CLEC6A, CMTM8, CNN3, CTSB, CTSK, DDR1, EPB41L4B, EPHB3, ESR1, FCER2, GCK, GSS, HES6, KHDRBS3, LPO, MAPK4, MICALL2, MRPL28, MRPL41, MRTFB, MYO5B, NDRG1, NDRG4, NUSAP1, PDGFC, PKP1, PRKG2, RAB25, RAC3, RGS20, SCIN, SEC31A, SIT1, SLA, SLC6A12, TBL1XR1, TNFSF15, TOP2A, TPBG

Column: pone.0211773.s006.xlsx-Table_S6a-Unnamed_22
Genes (49): AMOTL1, BCAR1, CBLL1, CCL5, CCN1, CD2BP2, CDC42BPA, CDH1, CLEC4A, CTSW, EPB41L5, F3, GNAQ, H1-0, ICA1, IL16, IRF6, ITGB7, KCNK1, MARVELD2, ME1, MICALL2, MYO5B, NAPG, NDRG4, NFAT5, NUSAP1, PDK4, PKP2, PPARG, QSOX1, RGS20, RHBG, RICTOR, RND3, SCNN1G, SEC31A, SHISA5, SLC24A3, SLC5A6, SLC60A1, SLC6A12, SPRY1, TAOK1, TBC1D4, TIE1, TINAGL1, TMED3, UBL5

Column: pone.0211773.s006.xlsx-Table_S6a-Unnamed_23
Genes (47): ACHE, AMOT, APOE, ARFGAP3, BCAP31, BHLHA15, CCL4, CCL5, CLDN7, CSF1R, CTNND1, CYP2S1, DDR1, EPHA2, FCER2, FGD3, FYN, GALM, GCK, GNA12, GNPTAB, HCRTR1, IL21R, MAPK13, MET, MPZL3, NCKAP1, NME3, NUP210, PAK4, PARD3, PDK4, PKP1, RAB25, RAB7B, RAC3, SERPINB8, SHROOM3, SLC1A1, SLC45A3, SLC7A8, SPRY2, TIE1, TMEM131, TNS4, TSNARE1, TUBB2B

Column: pone.0211773.s006.xlsx-Table_S6a-Unnamed_24
Genes (48): ACHE, ACSS2, ADARB1, AMOTL1, APOE, CALY, CENPE, CNTFR, CSF1R, CTTN, CX3CR1, DDR1, DUSP23, FCER2, GAB1, GALM, GCFC2, GNA11, GNAQ, GSS, HOOK2, IL1R1, IL27RA, IRAK1, ITGB5, KANK1, LMTK2, MAPK8IP1, MET, MPZL2, MRPL28, MYO10, MYO6, P3H3, PEAR1, PROM2, RAB7B, RBP4, RHOU, S100A12, SHROOM1, SIT1, SLC1A3, SYTL4, TEAD1, TMEM131, TRMT61A, TRPM8

Column: pone.0211773.s006.xlsx-Table_S6a-Unnamed_25
Genes (50): ADGRL2, ALOX5, AMOTL2, APOE, ARHGAP9, ATP2B1, BCAP31, BHLHA15, CCL2, CCN1, CD300E, CDH4, CENPE, CLEC4A, CLEC6A, CTNNA1, CTSC, CTTN, GFER, GNAQ, GSS, HCRTR1, ITGB5, KHDRBS3, LGR4, LMTK2, MARVELD2, MET, MSH2, MYO1E, MYO5B, NFAT5, PARVA, PEAR1, PKD2L1, RDX, RND3, SCNN1G, SEC31A, SFXN5, SLC6A12, SMARCD1, SYT17, TAOK1, TBC1D4, TBL1XR1, TIE1, TNFSF9, TRPV6, VOPP1

Column: pone.0211773.s006.xlsx-Table_S6a-Unnamed_26
Genes (50): ARHGAP9, ARHGEF7, ASIC1, ATP2B1, ATP6V0A1, AZGP1, CALCRL, CCL2, CCL4, CD300E, CDH1, CDH24, CLEC3B, CLEC4A, CLTA, COX19, CREB3L3, CTSB, DMXL1, DUSP23, EGFR, F3, FBLIM1, FGD3, FN1, GCFC2, GPX2, KHDRBS3, LMO1, LTBP2, MAPK13, MAPK8IP1, NDRG1, NDRG4, PDXDC1, PRKG2, RAB25, RAB34, RAC3, RIMS4, SHISA5, SLC45A3, SPIC, SPRED1, STAP1, SYT17, TBC1D10C, TFPI2, TSNARE1, ZDHHC2

Column: pone.0211773.s006.xlsx-Table_S6a-Unnamed_27
Genes (46): AAK1, ADAMTS8, ADGRL2, AMOTL2, APOE, ARHGAP9, ATP10A, ATP2B1, ATP2B4, AXL, CAV1, CCL22, CTSK, DMPK, DUSP23, ERBB2, ERBB3, FN1, GCK, LGALS3, LGR4, LMTK2, MAPK12, MERTK, MET, MRPL40, MYO5B, PARVA, POLR3K, PSMG3, RGS20, RHOU, RXRA, SHISA5, SLC38A3, SLC6A12, STARD10, SYTL3, TBC1D10C, TIE1, TM4SF5, TNFSF15, TUBB2B, UBL5, VAV2, VPS36

Column: pone.0211773.s006.xlsx-Table_S6a-Unnamed_28
Genes (44): ACHE, AMOT, AMOTL2, ANP32B, ATP6V1C2, CACNA1H, CALCRL, CD247, CD48, CTNND1, CTSK, CTTN, GBE1, GPRC5C, HR, HSPA6, IRF6, LAMC2, LAT, MAP4K1, MAPK13, MAPK4, MERTK, NFAT5, NUSAP1, PDK4, PDLIM5, PKP1, RAC3, RGS20, RND3, SERPINC1, SIT1, SLC1A1, SYT17, TAOK1, TBC1D10C, TIE1, TUBA4A, TUBB2B, VPS36, VSTM1, VWF, ZDHHC2

Column: pone.0211773.s006.xlsx-Table_S6a-Unnamed_29
Genes (52): ABCG2, ACO1, ADORA2A, ANLN, APOE, ATP10A, ATP6V0A1, CALY, CCL22, CD2, CDH1, CES2, CKS2, CTNNA1, CTSS, CTTN, DDR1, DPY19L1, DYNLT3, EPHA2, EVPL, FABP4, GADD45G, GBE1, GRB10, HAGHL, HCRTR1, IL17RC, IRF6, KIF1B, LGR4, LPXN, MARVELD2, MERTK, MET, MYO10, NCF2, NFAT5, NR3C2, PDK4, PLCE1, RAB8B, RPS28, S100A12, SCD5, SERPINC1, SLBP, THRB, TIMM22, TOR2A, TUBB2B, ZFHX3

Column: pone.0211773.s006.xlsx-Table_S6a-Unnamed_30
Genes (48): AAK1, ACHE, ADGRL2, APOE, ATP6V0D2, ATP6V1C2, CCL22, CCL4, CD48, CSF1R, CTSK, CYP2S1, DPY19L1, DYNLT3, EGFR, ERBB2, ESR1, GCK, GFER, HIF1A, IL17RC, KIF22, LAMTOR2, LMTK2, LPO, LTBP2, MAPK13, MET, MYO5B, NDRG1, NME3, PACSIN3, PPP1R9A, PTAFR, RASL11B, RHOU, RILPL2, RPS15, SAG, SGK1, SLC36A4, SLC37A1, TBL1XR1, TBX3, TFAP2A, TM4SF1, TNFSF15, ZDHHC2

Column: pone.0211773.s006.xlsx-Table_S6a-Unnamed_31
Genes (46): ABCG2, ANP32B, CCL2, CCN1, CD2, CLTA, CSF1R, CTNNA1, CTTN, DPP10, EPHB3, ERBB2, EVPL, GADD45G, GSS, H2AX, HAPLN3, IFT46, IL2RB, IRF6, IRS1, ITGB5, LPO, MAPK12, MET, NCKAP1, NDRG4, PAQR8, PARVA, PLCE1, PTAFR, QSOX1, RAB25, RAB8B, RAMP2, RGS20, RND3, SEC31A, SLC10A6, SLC36A4, SYT17, SYTL3, TFAP2A, TMED3, TRAPPC5, TUBB2B

Column: pone.0211773.s006.xlsx-Table_S6a-Unnamed_32
Genes (43): ADCY6, APOE, BHLHA15, CAV1, CCN5, CDH24, CTNNAL1, CTSK, EGFR, EPHA1, ESR1, FABP4, FAM3C, GCFC2, GCK, GNAQ, GSS, HHATL, MAPK13, ME1, MERTK, MET, NDUFS6, NOSTRIN, PKP1, PRKAA2, RAB3D, RAMP2, RDX, RGS20, RIMS4, RPL13, SCIN, SERPINB8, SLC24A3, SLC27A6, SLC34A2, TEAD1, TM4SF1, TNFSF9, TP73, TUBB2B, UCP2

Column: pone.0211773.s006.xlsx-Table_S6a-Unnamed_33
Genes (44): ABCD1, ABCG2, ATP6V1C2, CAV1, CD2, CDH4, CLDN7, CLTA, CNTFR, CSF1R, CTSB, CTSK, DDR1, DTYMK, EHF, EPHA2, EPHB3, EPS8, ERBB3, FABP4, FGD3, FYN, GNAQ, GNPTAB, H2AC20, HHATL, IRAK1, IRS1, LYPD5, MERTK, NDRG1, NR4A1, PKD2, PPARG, QSOX1, RAB34, RAB8B, RAC2, RPS28, SLC34A2, SLC35A5, STX7, TBC1D4, TSPAN15

Column: pone.0211773.s006.xlsx-Table_S6a-Unnamed_34
Genes (44): ABCG2, ADARB1, ARHGAP9, CAV1, CCL22, CCL5, CCN1, CDH1, CENPE, CREB3L3, DMPK, DNLZ, ERBB3, ESRP1, GCK, GNPTAB, GPRC5B, HCRTR1, IL1R1, KIF1B, LTBP2, MAL2, MAPK13, MERTK, MRTFB, MYO10, NCOR2, NTN4, PER1, RAB15, RAB8B, RGS20, RHOU, RPS15, SHISA5, SPRY1, SYTL4, TBC1D4, THRB, TNS4, TRAF1, TRPM8, UBL5, VPS36

Column: pone.0211773.s006.xlsx-Table_S6a-Unnamed_35
Genes (43): ADGRL2, ARFGAP3, CD300E, CDC42BPA, CHPF2, CMTM8, CORO1A, CTNNA1, ENPP3, GCFC2, GCK, GNA11, GNA12, HHATL, HIF1A, ITGB5, JUP, LMTK2, LTB, MAL2, MALL, MERTK, MRPL41, MVP, NTN4, OCRL, ORAI1, POLR2F, PROM2, RAB15, RAB25, RAB31, RGL1, RND3, RORC, SCARB2, SEC31A, TBC1D10C, TFPI2, TIE1, TMEM120B, TSPAN15, TUBB2B

Column: pone.0211773.s006.xlsx-Table_S6a-Unnamed_36
Genes (37): AMOTL2, ATP9A, AXL, B4GALT6, BCAP31, CCR7, CENPE, CKS2, COL5A3, CTSB, CTSC, DDR1, DUSP23, DYNLT3, EPHA1, EPHB3, GNA11, HARS1, HCRTR1, HOOK2, IL16, IL27RA, IRAK1, ITSN1, KANK1, KCNF1, MERTK, NFAT5, RGS20, RICTOR, RIMS4, SLC34A2, SLC45A3, SMARCD1, TNFSF15, TTYH2, TUBB2B

Column: pone.0211773.s006.xlsx-Table_S6a-Unnamed_37
Genes (40): ACHE, APOE, ATP6V0D2, AXL, C1QTNF1, CALCRL, CCR7, CNN3, COL5A3, CSF1R, CTSB, DDR1, DLG3, ENPP3, FABP3, HACD2, LGR4, MTSS2, MYO5B, NCKAP1, NFIB, P2RY8, PTPRK, RAB25, RAC3, RILPL2, SCD5, SCIN, SERPINB5, SLC60A1, TAOK1, TBC1D10C, TINAGL1, TOR3A, TRAPPC5, TRPV6, TSNARE1, UBL5, VPS36, ZDHHC2

Column: pone.0211773.s006.xlsx-Table_S6a-Unnamed_38
Genes (36): APOE, ASIC1, ATP2C2, B4GALT6, BCKDHA, CD2BP2, CTSC, CTSK, DNLZ, EPHB3, FCER2, GADD45G, GCFC2, GFER, GNPTG, GPRC5B, HIF1A, IL33, JUNB, MAPK13, MET, MGST2, MYO6, P3H3, PDLIM5, PHACTR4, RAB15, RAB8B, RAC3, RICTOR, SEMA3F, SLC16A1, TBX3, TRMT61A, UBL5, VSTM1

Column: pone.0211773.s006.xlsx-Table_S6a-Unnamed_39
Genes (41): APOE, CCN1, CDH1, CLEC3B, CTSB, CTTN, DLG3, DYNLT3, EPB41L4B, EPHA2, EPS8L2, FN1, GCK, HR, IDH1, IL17RC, MS4A7, MSH2, MVP, NDRG4, NFAT5, OAT, PDGFC, PIGQ, PLCE1, PPARG, RAB25, RAB34, RAB3D, SCLY, SEC31A, SLC28A3, SLC60A1, SLC6A12, SPRY1, TBC1D4, TBL1XR1, TBX3, TFAP2A, TRAPPC5, TSPAN15

Column: pone.0211773.s006.xlsx-Table_S6a-Unnamed_40
Genes (36): AAK1, APOE, ATP10A, CCL22, CD163, CD300E, CDH1, CSF1R, CTNNA1, DMXL1, ERBB2, EXOC6B, GCK, IFI6, IL16, IL17RC, IRS1, ITGB5, JUNB, LIPH, PAK4, PDGFC, PHACTR4, PTAFR, RGS20, RPS19, SIT1, SLC34A2, SLC6A12, SPRY2, TBC1D8, TM4SF5, TNFSF9, TRAPPC5, UBL5, WIPI1

Column: pone.0211773.s006.xlsx-Table_S6a-Unnamed_41
Genes (39): ARFGAP3, BARX2, BHLHA15, CALCRL, CDH24, CLEC4A, CNN3, CPQ, CTNNA1, CX3CR1, DDR1, DLG3, EEA1, EHF, ESRP1, GFER, GNA12, HACD2, HCRTR1, IDH1, IFI6, KCNK1, KIF11, LPO, MERTK, MYOM1, NCOR2, PTAFR, RAC3, RP2, SERPINA1, SERPINC1, SH3BGRL2, SLC28A3, TBX3, TNNT2, TNS4, TRMT61A, ZDHHC2

Column: pone.0211773.s006.xlsx-Table_S6a-Unnamed_42
Genes (32): AAK1, ABCG2, ANP32B, APOE, AXL, B9D1, CCL5, CCN1, CCR7, CD2, CES2, COPE, CTTN, DLG3, EGFR, ERBB3, FGD4, HACD2, HOOK2, ID2, LIPH, LTBP2, MARVELD2, NAPG, RAC2, SCIN, SLC30A2, SLC34A2, SMAD1, STOM, STX7, THRB

Column: pone.0211773.s006.xlsx-Table_S6a-Unnamed_43
Genes (37): ANLN, ASF1B, ATP2C2, ATP6V0A1, CAND2, CAV1, CDH1, CENPE, CLEC3B, CPE, CRABP2, CTSK, DTYMK, ESRP1, FAM3C, FCSK, GPT, ITSN1, LGR4, LMTK2, MKS1, NDRG1, PIN1, PRKAA2, QSOX1, RAD1, RALGAPA1, RAMP2, RDX, SCLY, SLBP, SLC1A3, SYT17, TAOK1, TBC1D4, TFPI2, TREML1

Column: pone.0211773.s006.xlsx-Table_S6a-Unnamed_44
Genes (37): ABCG2, ADARB1, BARX2, BCKDHA, CCL22, CD300E, CDH24, CLEC6A, COL5A3, CPQ, CSF1R, CTSK, CYB5A, DDR1, EPHA2, ERBB2, FGD4, GCFC2, H2AC20, KIF1B, LMTK2, LTBP2, MAPK12, MET, OCRL, RDX, RICTOR, SEC31A, SLC25A21, SLC38A2, THRB, TIE1, TINAGL1, TNNT2, TUBB2B, VSTM1, ZNF444

Column: pone.0211773.s006.xlsx-Table_S6a-Unnamed_45
Genes (35): ABCA1, APOE, BCAP31, CALY, CAPZA1, CCN1, CCR7, CNN3, CTNNA1, CYP2S1, EEA1, EGFR, ERBB3, GCK, HACD2, HIF1A, IL17RC, ITGB5, KCNK5, MAPK12, MERTK, MPZL3, NEDD4, NTN4, PPP1R9A, RAB13, RPS6, SLC34A2, SLC45A3, SLC7A8, SYTL4, TBC1D30, TBL1XR1, TFAP2A, VDR

Column: pone.0211773.s006.xlsx-Table_S6a-Unnamed_46
Genes (37): AMOT, APOE, BHLHA15, CALY, CCL2, CD79A, CKS2, CLEC3B, CLTB, CPE, CRABP2, CX3CR1, EPHB3, GAB1, GPT, GPT2, H2AX, IFT46, IRF4, ITGB5, ITSN1, LGALS3, MET, MXD4, NDRG1, NDUFV1, PACSIN3, PAQR8, PTAFR, PTK7, RAB34, RGMA, RPS6, SCN1B, SYT17, TNFSF9, TOR2A

Column: pone.0211773.s006.xlsx-Table_S6a-Unnamed_47
Genes (36): APOE, AXL, CADPS2, CCN5, CES2, COL5A3, CTSB, CTSC, DLG3, DPH7, ERBB2, FBXW9, HAPLN3, IL16, IRS1, JUNB, MAPK13, MRPL41, NXPH3, P2RY8, PATJ, RAB15, RAD1, RGS20, RND3, RPL13, SCD5, SLC39A14, SLC5A6, SPRY1, STAP2, STX10, SYT17, TOP2A, TUBB2B, UNC13B

Column: pone.0211773.s006.xlsx-Table_S6a-Unnamed_48
Genes (36): ACHE, APOE, ATP2B4, ATP6V0D2, CDH1, CTTN, DMKN, DMPK, DTYMK, EPHA1, EPHA2, ESR1, FBXW9, FCSK, FN1, H2AC20, HIF1A, IFI6, IRS1, MET, NDRG1, PAK4, PHACTR4, PPARG, PSMB8, RAB13, RILPL2, SCD5, SGCA, SLC38A2, TACC2, TFAP2A, TRAF2, TRAPPC5, TTLL1, UBL5

Column: pone.0211773.s006.xlsx-Table_S6a-Unnamed_49
Genes (35): ADARB1, APOE, ARHGEF40, ATP5F1D, CAPZA1, CCL22, CCL5, CCN1, CENPE, CYB5A, DDR1, EPB41L5, EPN2, GPR68, HLF, IFT46, ITGB5, ITGB7, KIF1B, MAPK11, MAPK8IP1, NAV3, OAT, PLA2G7, POLD2, PRKAA2, RAB15, RAB8B, SAG, SLC39A14, TBX3, TJP1, TNFAIP3, TNNT2, TRAPPC5

Column: pone.0211773.s006.xlsx-Table_S6a-Unnamed_50
Genes (35): ADGRL2, APOE, AZGP1, CORO1A, COX19, EPHA1, ERBB3, GCFC2, HACD4, HIF1A, IRS1, LAMC2, MAPK12, MPV17, NAPG, NFAT5, OAT, PEAK1, PIGQ, RAB25, RAB34, RAB3D, RAB8B, RAMP2, RHOBTB3, RICTOR, RPS19, SLC38A2, SLC6A12, SMARCD1, TBC1D4, TFAP2C, TNFSF9, VOPP1, WIPI1

Column: pone.0211773.s006.xlsx-Table_S6a-Unnamed_51
Genes (34): AAK1, ADAMDEC1, ADAMTS8, ANP32B, BARX2, CACNA1H, CLINT1, DDR1, DMPK, FZD4, GNAQ, IFRD2, KCNK1, KCNK5, LGALS3, MALL, MERTK, MET, MGME1, MYOM1, NME3, PACSIN3, PHACTR4, PROM2, RAMP2, RGS20, RND3, RPS7, SH3BP5, SHISA5, SLC38A3, TEAD1, TFAP2A, TIE1

Column: pone.0211773.s006.xlsx-Table_S6a-Unnamed_52
Genes (35): APOE, ASIC1, ATP9A, CD79A, CD86, CLTA, CSRNP1, CTSB, DMXL1, DNLZ, EHF, ELF5, GNA12, HR, HSPA6, MPC2, MSH2, NFAT5, NPSR1, P2RX6, PFN2, PICK1, RASGEF1C, RGS20, RHBG, RHOU, RPS28, SCIN, SERPINC1, SLC36A4, SMARCD1, STARD10, SYT17, TRAF1, TSPAN15

Column: pone.0211773.s006.xlsx-Table_S6a-Unnamed_53
Genes (34): AFF4, BARX2, CAV1, CDC42BPG, CKS2, COPE, CTSS, DNLZ, EPHA2, EPS8, FZD5, GALNS, GNA12, GPRC5A, GPT2, HCRTR1, HIF1A, IFI6, IRAK1, LLGL2, MERTK, MYO6, PPP1R9A, RND3, SEC16B, SGK1, SMAD1, STARD10, SYNJ2, TAOK1, THRB, UBL5, USP6NL, ZNF444

Column: pone.0211773.s006.xlsx-Table_S6a-Unnamed_54
Genes (34): CALY, CD2BP2, CDH1, CLEC6A, CLTB, EPHA2, EXOSC7, FARP1, GPAT4, GPNMB, GRTP1, HAPLN3, IL16, KCNK5, MAGI1, MET, NDUFS6, NEDD4, NTN4, OAT, PACSIN3, POLR3K, RAB8B, RAC3, RICTOR, RPP25L, SCIN, SLC27A6, SYTL3, TAOK1, TINAGL1, TNFAIP3, VDR, VPS36

Column: pone.0211773.s006.xlsx-Table_S6a-Unnamed_55
Genes (32): AOX1, ARHGEF28, ATP6V0A1, AXL, CSF2RB, CTTN, EPHA2, EXOC6B, GPX2, HACD4, HOOK2, IRAK1, MAPK13, MLLT10, MPC2, MYOM1, NFAT5, PMM1, POLR3D, PPARG, PROM2, RAB15, RAB17, RAB8B, RAC2, RGS20, RILPL2, RPS15, SCARB2, SHROOM3, VOPP1, WSB1

Column: pone.0211773.s006.xlsx-Table_S6a-Unnamed_56
Genes (38): ANLN, ARHGAP9, CENPE, CLDN3, CSF1R, DDR1, DMXL1, DPYD, GNA12, HARS1, HTATSF1, IL33, IRS1, MRPL41, NCKAP1, NEDD4, PARVA, PLEKHF1, RAB13, RAB3D, RHOU, RPS6, S100A12, SEMA3F, SFT2D2, SGK1, SLC1A1, SLC35A5, SLC6A12, SPRY1, SYT17, TAOK1, TEAD1, TSPAN11, USP6NL, VDR, VPS36, WSB1

Column: pone.0211773.s006.xlsx-Table_S6a-Unnamed_57
Genes (35): ACHE, ADAP2, APOE, AQP3, ATP6V0A1, AXL, CCL22, CDH24, CLTB, CPQ, EHF, GNAT1, IFT46, IRAK1, LAT, MAPK13, MERTK, MET, MSH2, PER1, PPFIA1, PPP1R9A, PTK7, QSOX1, RDX, RND3, SCRIB, SEC31A, SLC25A22, SLC37A2, TBC1D10C, TFAP2A, TGFBR3, TREML1, TRMT61A

Column: pone.0211773.s006.xlsx-Table_S6a-Unnamed_58
Genes (31): AMOTL2, ATP2B1, BDH1, CAV1, CCR2, CNN3, DDAH1, ENPP3, EXOC6B, GALNS, H2AJ, KCNJ15, LGR4, LMTK2, MAPK13, MRPS26, MVP, NCF2, NFIB, PAQR8, PHLDB2, PLEKHF1, PLP2, RAB8B, RAD1, RGMA, RHOU, RPS6, SLC35A5, STX10, VPS36

Column: pone.0211773.s006.xlsx-Table_S6a-Unnamed_59
Genes (29): AMOT, APOE, AXL, B4GALT6, BNIPL, CCN1, CLEC6A, CLTA, FCER2, H2AX, HARS1, HOMER2, IRS1, ITGB5, MAGI1, MTHFR, NXT2, PDIA4, PER1, PRDX4, RAB3D, RAD1, RND3, SCNN1A, SLC25A24, SYT17, TEAD1, TRAPPC5, UBE2D3

Column: pone.0211773.s006.xlsx-Table_S6a-Unnamed_60
Genes (34): AAK1, ADGRL2, ATP6V0A1, CACNA1H, CCDC102A, CCL22, CENPE, CES2, DDRGK1, DNLZ, EHF, EHHADH, EPHA1, EXOC6B, GPRC5A, IRF4, IRX3, MGST2, MTHFR, NFIB, PDLIM5, PFN2, RAC2, SGK1, SLBP, SLC36A4, SPNS3, STT3B, STX10, TACC2, TBL1XR1, TFAP2A, TOR4A, TTYH2

Column: pone.0211773.s006.xlsx-Table_S6a-Unnamed_61
Genes (31): APOE, ATP2B4, BHLHA15, CLEC6A, CNN3, CSF1R, CTSS, DNLZ, EPB41L4B, EPS8L1, ERBB2, EXOSC7, FBLIM1, FCSK, GALNS, H2AC20, HLF, IL2RG, NEDD4, OCLN, PDIA4, RAB15, RDX, RND3, SCNN1A, SCRIB, SEC31A, SLC10A6, TBC1D4, TNFSF9, WDR74

Column: pone.0211773.s006.xlsx-Table_S6a-Unnamed_62
Genes (30): APOE, ASB11, ATP10A, ATP2B1, ATP5F1D, CAV1, CLPP, EPHA1, HTRA1, IRX1, ITGB5, JUNB, KIF22, MGST2, NAPG, NDUFS6, NFAT5, PDIA4, POLD2, PPARG, PSMB10, RAB13, RAB15, SCARB2, SH2D4A, SLC34A2, SPNS3, TNFSF9, VPS36, XDH

Column: pone.0211773.s006.xlsx-Table_S6a-Unnamed_63
Genes (29): ADARB1, AMOT, ATP2B4, ATP9A, AXL, B4GALT6, CCN1, CDC42BPG, CLPP, DTYMK, EXOSC7, FZD4, H2AC20, HR, IFRD2, LIPH, MERTK, NDRG1, OCLN, RPS19, RPS9, SDC2, SEC31A, SH3BGRL2, SHISA5, SLC25A1, SLC39A8, SYT17, TSNARE1

Column: pone.0211773.s006.xlsx-Table_S6a-Unnamed_64
Genes (30): AMOT, ANXA4, ARPC1A, ASCL2, ATP6V1C2, ATP9A, CACNA1H, CAV1, CCR2, CHMP4A, CLEC4A, CRABP2, F3, HACD4, JUNB, KIF1B, LMTK2, LPXN, MAPK4, MAPK8IP1, MYO6, NDRG1, P2RX6, PSMG3, RAB26, SEC31A, SLC34A2, TBC1D8, UCP2, WIPI1

Column: pone.0211773.s006.xlsx-Table_S6a-Unnamed_65
Genes (28): AMOTL1, AXL, B4GALT6, CLTB, DNLZ, EML6, GNPDA1, HR, IL21R, KIF11, LCK, LLGL2, MAPK12, P2RY8, PBX4, PLCE1, RAB13, RPS7, SLC34A2, SLC36A4, SLC37A1, TBC1D4, THRB, TNFSF15, TUBB2B, UBE2D3, VOPP1, WASHC5

Column: pone.0211773.s006.xlsx-Table_S6a-Unnamed_66
Genes (32): ADGRL2, AOX1, BLOC1S6, CAV1, DLG3, EPHA2, EPS8, ERBB2, FZD5, HIF1A, IFT46, IRX3, JUP, MET, MSH2, MTAP, MVP, MYO1E, NFAT5, PICK1, PKD2L1, PLS3, PPP1R37, RASGEF1C, SGCA, SKAP2, SLA, SLC27A6, SLC39A8, TBC1D4, TEAD1, TIE1

Column: pone.0211773.s006.xlsx-Table_S6a-Unnamed_67
Genes (28): AAK1, ABCA1, AOX1, ARHGEF40, ASB11, ATP6V0A1, B3GNT7, CAV1, CCL2, CKS2, CTNNA1, GNA11, HSPA6, MET, MSH2, MTAP, MVP, PKIG, RAB13, RAB8B, RAMP2, RIMS4, RND3, RPS29, SGK1, SLC36A4, TIE1, TTYH2

Column: pone.0211773.s006.xlsx-Table_S6a-Unnamed_68
Genes (28): AAK1, ADAMDEC1, AFF4, ARPC1A, ATP6V0D2, CCL5, CCNT2, CSF1R, DDR1, DPYD, ERBB3, GPNMB, MAPK4, MERTK, MTAP, NFIB, NTN4, PIGR, POLR2F, RAB8B, RASSF4, RGS20, RHOU, RND3, SHISA5, SLC60A1, TCAF1, TP73

Column: pone.0211773.s006.xlsx-Table_S6a-Unnamed_69
Genes (31): AAK1, ARFGAP3, ATP2B1, CCND3, CDC42BPA, DPY19L1, EBNA1BP2, EPHB3, GADD45G, GNPDA1, GNPTG, HACD4, MAPK13, MAPK4, NDRG1, PAQR8, PHLDB1, RAB13, RAMP2, RICTOR, RND3, RPL13, S100A12, SCIN, SEC16B, SLC25A24, SLC7A4, SPIC, STOM, TNFSF9, TP73

Column: pone.0211773.s006.xlsx-Table_S6a-Unnamed_70
Genes (28): AAK1, ABO, ADAMDEC1, APOE, ASCL2, ATP6V0A1, CCN1, CD2, CD86, CKS2, CLTB, DDAH1, FCMR, GNPTG, GPAT4, GRK3, HIF1A, NEDD4, POLR2L, PPP1R9A, RAB31, RAC2, RASSF4, RND3, SLC29A1, SLC38A2, TRAPPC5, TSPAN11

Column: pone.0211773.s006.xlsx-Table_S6a-Unnamed_71
Genes (30): ACOX2, APOE, AXL, CDH1, CLTA, COX19, DDAH1, EPHA2, EXOSC7, FBLIM1, H2AX, HHATL, HOOK2, IRS1, LGALS3, MRAS, MTAP, OAT, OCLN, PKIG, PLEKHF1, PRKCZ, SGPP2, SLC16A1, SLC23A2, SPRY1, THRB, TMEM184A, TP73, VSTM1

Column: pone.0211773.s006.xlsx-Table_S6a-Unnamed_72
Genes (22): ATP2B1, DAB2IP, H2AX, HES2, IL17RC, MEF2C, MYOM1, NR4A1, PAK4, PER1, PLEKHF1, PRKAA2, RAB17, RNF19A, S100A12, SLC37A2, SLC38A3, SPRY2, TAOK1, TBC1D30, TMEM184A, TSPAN15

Column: pone.0211773.s006.xlsx-Table_S6a-Unnamed_73
Genes (24): APOE, ATP6V0D2, CCL22, CLTB, DDR1, ERBB3, FCAMR, FCER2, H2AC20, IRF4, IRS1, IRX1, ITSN1, JUNB, LAT, MYOM1, PDIA4, RAB13, RGS20, SLC1A1, TFPI2, TINAGL1, TNFAIP3, VPS36

Column: pone.0211773.s006.xlsx-Table_S6a-Unnamed_74
Genes (28): AXL, CCNT2, CENPE, DNLZ, EHHADH, GNA12, GPX2, HCRTR1, HR, MYOM1, NR4A1, PDIA4, PEAK1, PLP2, PRKAA2, PSMB8, PTAFR, RAB34, RICTOR, SCRIB, SDC2, SLC1A3, SLC37A2, TEKT2, TFAP2A, UNC13B, VDR, ZNF213

Column: pone.0211773.s006.xlsx-Table_S6a-Unnamed_75
Genes (30): ANP32B, BCKDHA, BLNK, CLN6, CLTB, DMPK, H2AC20, ID2, IFI6, MAL2, MEF2C, MYOF, NAPRT, NDUFV1, NME3, NXT2, RAB15, RAB34, RHOU, SCIN, SEMA3F, SH2D4A, SH3BP5, SLC25A24, SLC30A2, SLC44A3, TCEAL1, TINAGL1, TNFAIP3, TRAPPC5

Column: pone.0211773.s006.xlsx-Table_S6a-Unnamed_76
Genes (29): AXL, CCR9, CLDN3, COX19, DNLZ, F3, IFRD1, IRAK1, ITSN1, MRPL41, PIGQ, PKP1, PLA2G15, POLR2L, RAB25, RAB26, RALGAPA1, RAMP2, RND3, SH2D2A, SH3BP4, SLC25A24, SLC28A1, TFAP2A, TSPAN11, VPS36, XDH, XRN1, ZNF213

Column: pone.0211773.s006.xlsx-Table_S6a-Unnamed_77
Genes (26): ADCY6, ANP32B, ATP2B4, ATP9A, AXL, CAPN14, CBLL1, CCDC102A, CDCA7L, CDH1, CLEC4A, DMPK, ELMO3, ID2, LSM4, MADD, NCF2, NOSTRIN, PFN2, RAB34, RASL11B, RPS28, SH3PXD2A, SLC5A1, TIMM22, TSPAN15

Column: pone.0211773.s006.xlsx-Table_S6a-Unnamed_78
Genes (28): AXL, BCKDHA, BTBD3, CDC42BPG, CMTM7, CORO1A, EML6, EPHA1, HCRTR1, IGFBP4, ISCA2, MRPL41, MTHFR, MYO10, PLA2G15, RAB15, RALGAPA1, RHBG, RNF19A, SCRIB, TAGAP, TAOK1, TCAF1, TJP1, UNC13B, ZFP36L1, ZNF444, ZNHIT1

Column: pone.0211773.s006.xlsx-Table_S6a-Unnamed_79
Genes (28): AOX1, CAPN14, CRABP2, DMPK, EPS8L2, KCNF1, KCTD12, KIF22, MAPK13, MERTK, MMAB, NXT2, PARVA, PTHLH, RAB15, RAMP2, RASL11A, RPS19, RPS28, SCRIB, SLC28A3, SPRY2, STX7, TEAD1, TINAGL1, WDR74, XDH, ZMAT5

Column: pone.0211773.s006.xlsx-Table_S6a-Unnamed_80
Genes (25): CAPN14, CDH24, CENPE, DAB2IP, EPHB3, EPS8L2, FAM177A1, GJA9, GRK4, H2AC20, HARS1, HLF, IFRD1, MRPL41, MSH2, PDIA4, RAB8B, RHPN2, SLC34A2, SLC36A4, TTYH2, UBD, UCHL1, VSTM2L, ZNF444

Column: pone.0211773.s006.xlsx-Table_S6a-Unnamed_81
Genes (25): AAK1, ASCL2, CAPZA1, CCL22, CCL5, CCR7, CDC42EP4, DPY19L1, EGFR, ERBB2, GNA11, HLF, IFRD1, MAPK4, PIGR, PLA2G15, PROM2, RAB26, SEC31A, SHROOM3, SLC1A1, TAGAP, TINAGL1, TRMT61A, WIPI1

Column: pone.0211773.s006.xlsx-Table_S6a-Unnamed_82
Genes (25): CAV1, CDK10, DCXR, DEGS1, DLG3, ERBB2, FCER2, FCMR, FSTL3, GJA1, LLGL2, LSM4, MTHFR, MYO6, NR2F6, PAQR8, PEX11B, QSOX1, RAB13, RAB31, RPS15, SLC34A2, SLC36A4, SPDEF, TBC1D8

Column: pone.0211773.s006.xlsx-Table_S6a-Unnamed_83
Genes (25): ADAMTS8, AMOT, APOE, CALY, CD68, EFS, FAM177A1, FZD4, HIF1A, IL33, KLHL29, MAPK4, MRPL41, MYO10, MYO1E, NAPG, PAK4, PARVA, SCPEP1, SGK1, SLC28A1, SMAD5, TEAD1, TSNARE1, VAV2

Column: pone.0211773.s006.xlsx-Table_S6a-Unnamed_84
Genes (26): ADAP2, ATP2B4, CAV1, COPE, CPE, DDR1, GCAT, GRHL1, IL16, LGR4, MEF2C, MGST2, MSH2, PHLDB3, PPARG, PTK7, PTPRF, RAC2, RAD1, RBBP8NL, RPS19, SYT17, TRAPPC4, TRAPPC5, TRMT61A, ZNHIT1

Column: pone.0211773.s006.xlsx-Table_S6a-Unnamed_85
Genes (26): CAND2, CAV1, FCAMR, GRHL3, HHATL, ICA1, ITGB5, MAPK8IP1, MPZL1, NFAT5, P2RX6, PARVA, PKIG, PLEKHF1, POLR3K, PPP1R9A, RAB13, RASA3, RILPL2, RND3, SLC25A21, SLC34A2, SYT17, TACC2, TUBB2B, ZFP36L1

Column: pone.0211773.s006.xlsx-Table_S6a-Unnamed_86
Genes (30): AMOT, AOX1, BLOC1S6, DDR1, DEGS1, ECE2, FOLR1, GRTP1, H2AX, HOMER2, IRS1, NAV3, NR2F6, PACSIN3, PBX4, PER1, PRKCZ, RAB8B, RPS29, RPS9, SEC31A, SHROOM3, SLC23A2, SOAT1, TBC1D4, TNNT2, TP73, TSPAN19, TTYH2, TUBB2B

Column: pone.0211773.s006.xlsx-Table_S6a-Unnamed_87
Genes (27): AAK1, ANXA6, ASIC1, ATP2C2, CAV1, CCND3, CD48, CDC42EP4, CTSS, CTSW, ERBB3, FGD4, HTRA1, KLHL29, MRPS26, NDUFV1, PRKG2, PTPN7, RAB17, RAB3D, RDX, SGCA, SHISA5, SLC1A3, SLC34A2, SLC37A2, VPS36

Column: pone.0211773.s006.xlsx-Table_S6a-Unnamed_88
Genes (26): ABCA1, ABCD4, ACOX2, AMOT, ATP6V0A1, B3GNT7, CREB3L3, CTSC, EGFR, EXOSC5, FZD5, GNA11, MALL, MAPK8IP1, PTPRF, RAC2, RAMP2, SHISA5, SLBP, TACC2, TBC1D30, TFAP2A, TIE1, TRAPPC5, TRMT61A, ZNF213

Column: pone.0211773.s006.xlsx-Table_S6a-Unnamed_89
Genes (28): ABTB2, AMOT, AMOTL1, APOE, AQP3, B3GNT6, BCAR1, CAV1, CD79A, CD86, CLEC4A, DAB2IP, EPN2, FBLIM1, LPO, MEF2C, MET, NFAT5, OCRL, PLS3, POLR3K, QSOX1, RAB8B, RND3, SLC18B1, SLC1A2, SMAD1, TBC1D4

Column: pone.0211773.s006.xlsx-Table_S6a-Unnamed_90
Genes (27): AIF1L, ATP10A, ATP2B1, DDRGK1, DEGS1, EPHA2, ERBB3, GCHFR, GPHN, H2AC20, HCRTR1, LAT, MBNL3, MEF2C, MPC1, NXT2, PAPSS2, PARVA, PLEKHF1, RAB13, RAMP2, SEMA3F, SLC1A1, SPSB2, TIE1, TNS4, USP54

Column: pone.0211773.s006.xlsx-Table_S6a-Unnamed_91
Genes (28): ACOX2, AFF4, ASF1B, AXL, CCL5, COA5, CTSS, DMXL1, EBNA1BP2, FBXW9, GNPDA1, IFRD2, IFT46, IL16, MAP4K1, MET, PKP1, PROM2, RAB8B, RAMP2, RASGEF1C, SERTAD1, SGCA, SLC44A1, SYT17, TFPI2, TNFAIP3, TP53BP2

Column: pone.0211773.s006.xlsx-Table_S6a-Unnamed_92
Genes (25): AKT1S1, BARX2, CAV1, CDC42BPA, CKS2, DHRS3, EPS8L1, KCNF1, NAPRT, NOTO, NXT2, PER1, PTPRF, RAB15, RAB31, RAB3D, RFX7, RHOU, SH2D2A, SYTL4, TBC1D8, THRB, TRMT61A, UCP2, UNC13B

Column: pone.0211773.s006.xlsx-Table_S6a-Unnamed_93
Genes (26): ADAMDEC1, ADGRL2, AMOT, ATP6V0A1, BCKDHA, CKS2, DAB2IP, EHF, FAN1, IL2RB, IL33, KIF11, LTB, MADD, MTAP, NDRG1, NFAT5, PKIG, POLR3K, RAB26, RHBDL2, RHOU, SCNN1A, SLBP, SLC18B1, XDH

Column: pone.0211773.s006.xlsx-Table_S6a-Unnamed_94
Genes (22): ARHGDIB, BCKDHA, CAPZA1, CCR7, CORO1A, GPHN, IFRD2, IGFBP4, ITSN1, KIF22, LCK, LPO, MEF2C, MRTO4, MTAP, RAB8B, RND3, RNF185, SLC34A2, TEF, THRB, XRN1

Column: pone.0211773.s006.xlsx-Table_S6a-Unnamed_95
Genes (23): ACHE, AMOTL1, ARFGAP3, ATP2B1, ATP6V0D2, CCND3, CCR2, DSC2, ELF5, ELMO3, ERBB3, HES2, LAMTOR2, PHOX2A, RAB13, RASA3, RDX, SH3PXD2A, SPRY2, STX10, UBA6, UCHL1, XDH
